Source: Rummagene, which extracts columns of genes from supplementary tables. Genes are given as human symbols even where the study used another organism, and not in the table's order.

Genes (14): STOM, NIT2, HRG, MXRA7, APEH, ADK, PCCA, ATP5MG, BDH1, GSTP1, XPNPEP1, GSTT2, NUDT5, PPOX
Column: pone.0089219.pdf-3-Gene

Genes (25): SRSF7, ALDOB, SURF4, ERH, CLYBL, TSPY1, GSTK1, ANXA4, MTCH2, TFRC, LSM3, ADK, P4HB, OTC, PCCA, HSPA9, ACSL1, GFPT1, ALDH2, ALDH1L1, CYB5A, DCTN2, MYH9, HNRNPU, COX5B
Column: pone.0089219.pdf-5-Gene

Genes (14): CKAP4, SRPRB, SERPINA3, MMAB, APEH, PPOX, GSTT2, STOM, TMED9, SUOX, BDH1, ATP5MG, HRG, XPNPEP1
Column: pone.0089219.pdf-6-Gene

Paper: PMC3930679
